Paper: PMC12852456
Source: Rummagene, which extracts columns of genes from supplementary tables. Genes are given as human symbols even where the study used another organism, and not in the table's order.

Column: Table1.xlsx-GSE16134_DEGs_results-Table_S1_GSE16134_DEGs
Genes (221): AADAC, AADACL2, ABCA12, ADA2, ADAM28, ALOX15B, ALOX5, ANKRD29, ANXA6, ARG1, ARHGAP9, ASPRV1, BHLHA15, BHLHE41, BMP6, BNIPL, BPIFC, BTG2, C16orf54, C3, CALML5, CCDC69, CCL18, CCN1, CCN2, CD177, CD19, CD27, CD38, CD53, CD79A, CD93, CDK14, CDSN, CEP128, CFI, CHST2, CLDN10, CLDN20, COBL, COL15A1, COL4A1, COL4A2, CORO1A, CPNE5, CSF2RB, CSF3, CTSH, CXCL1, CXCL12, CXCL13, CXCL6, CXCL8, CXCR4, CYBA, CYP24A1, CYP4F22, CYTIP, DDIT4L, DENND5B, DERL3, DNAJB9, DOCK2, DSC1, DUSP5, EAF2, EGFL6, ELOVL4, ENPP2, EPB41L4B, EPCAM, ERLEC1, EVI2B, FABP4, FCGR2B, FCGR3B, FCN1, FCRL5, FCRLA, FKBP11, FLG, FLG2, FNDC3B, FOS, FOXP2, FPR1, FUT8, GDA, GJA3, GLCCI1, GNG7, GPR160, HBA2, HBB, HCLS1, HERPUD1, HLA-DOB, HSPA13, ICAM2, ICAM3, IGFBP4, IGK, IL10RA, IL16, IL1B, IL2RG, IRF4, ITGAL, ITM2C, JAK3, JCHAIN, KLHL6, KRT1, KRT19, KRT2, LAX1, LCE1B, LCE2B, LGALSL, LORICRIN, LOXL2, LY6G6C, LY9, LY96, MAMDC2, MAP2, MEF2C, MEI1, MME, MMP1, MMP12, MMP13, MMP3, MMP7, MS4A1, MS4A4A, MUC15, MZB1, NCF4, NEFL, NEFM, NPR3, ODAM, P2RY8, PALM2AKAP2, PAQR5, PARM1, PDK1, PDZRN4, PECAM1, PIK3CG, PIM2, PIP5K1B, PLAC8, PLAT, PLCG2, PLPP5, PNOC, POF1B, POU2AF1, PPBP, PROK2, PTGDS, PTGER3, PTP4A3, RAB30, RAC2, RASSF6, RCSD1, RGS1, RGS20, RGS4, RNASE6, RORA, RPTN, SACK1C, SAMSN1, SEC11C, SEL1L, SEL1L3, SELE, SELENOM, SELL, SEPTIN6, SERPINI1, SFMBT2, SFRP4, SH3GL3, SKAP2, SLAMF7, SLC15A2, SLC16A9, SLC19A2, SLC27A6, SLC2A3, SLC39A8, SOCS3, SPAG17, SPAG4, SRGN, ST6GAL1, ST8SIA4, STAP1, TAGAP, TAGLN, TBC1D9, TDO2, TENT5C, THEMIS2, TMEM176B, TNFRSF17, TNFRSF19, TP53INP1, TXNDC15, WFDC5, XBP1, XDH, YOD1, ZBP1, ZNF215, ZNF275

Column: Table2.xlsx-GSE10334_DEGs_results-Table_S2_GSE10334_DEGs
Genes (163): AADAC, AADACL2, ABCA12, ADA2, ADAM28, ALOX15B, ANKRD29, ARG1, ARHGAP9, BHLHA15, BHLHE41, BPIFC, BTG2, C16orf54, C3, CALML5, CCL18, CCN1, CD177, CD19, CD27, CD38, CD53, CD79A, CFI, CHST2, CLDN10, CLDN20, COBL, COL15A1, COL4A1, COL4A2, CSF2RB, CSF3, CTSH, CXCL1, CXCL13, CXCL6, CXCL8, CXCR4, CYBA, CYP24A1, CYTIP, DDIT4L, DENND5B, DERL3, DSC1, EAF2, EGFL6, ELOVL4, ENPP2, EPB41L4B, EPCAM, EVI2B, EXPH5, FABP4, FCGR2B, FCGR3B, FCRL5, FCRLA, FKBP11, FLG, FLG2, FNDC3B, FOS, FPR1, GJA3, GLCCI1, HBA2, HBB, HCLS1, HERPUD1, HLA-DOB, ICAM2, ICAM3, IGK, IL10RA, IL1B, IL2RG, IRF4, ITGAL, ITM2C, JAK3, JCHAIN, KLHL6, KRT1, KRT19, KRT2, LAX1, LCE2B, LORICRIN, LY96, MAMDC2, MAP2, MEF2C, MMP12, MMP13, MMP7, MS4A1, MZB1, NCF4, NEFL, NEFM, NPR3, ODAM, P2RY8, PAQR5, PDZRN4, PECAM1, PIM2, PIP5K1B, PLAC8, PLAT, PLPP5, PNOC, POF1B, POU2AF1, PPBP, PROK2, PTGDS, PTP4A3, RAB30, RAC2, RASSF6, RGS1, RGS20, RGS4, RPTN, SACK1C, SAMSN1, SEL1L3, SELE, SELENOM, SELL, SFRP4, SH3GL3, SKAP2, SLAMF7, SLC15A2, SLC16A9, SLC19A2, SLC27A6, SLC2A3, SOCS3, SPAG17, SPAG4, SRGN, ST6GAL1, STAP1, TAGAP, TAGLN, TDO2, TENT5C, THEMIS2, TMEM176B, TNFRSF17, TNFRSF19, TYRP1, XBP1, XDH, YOD1, ZBP1, ZNF215

Column: Table3.xlsx-Table_S3-Unnamed_1
Genes (161): AADAC, AADACL2, ABCA12, ADA2, ADAM28, ALOX15B, ANKRD29, ARG1, ARHGAP9, BHLHA15, BHLHE41, BPIFC, BTG2, C16orf54, C3, CALML5, CCL18, CCN1, CD177, CD19, CD27, CD38, CD53, CD79A, CFI, CHST2, CLDN10, CLDN20, COBL, COL15A1, COL4A1, COL4A2, CSF2RB, CSF3, CTSH, CXCL1, CXCL13, CXCL6, CXCL8, CXCR4, CYBA, CYP24A1, CYTIP, DDIT4L, DENND5B, DERL3, DSC1, EAF2, EGFL6, ELOVL4, ENPP2, EPB41L4B, EPCAM, EVI2B, FABP4, FCGR2B, FCGR3B, FCRL5, FCRLA, FKBP11, FLG, FLG2, FNDC3B, FOS, FPR1, GJA3, GLCCI1, HBA2, HBB, HCLS1, HERPUD1, HLA-DOB, ICAM2, ICAM3, IGK, IL10RA, IL1B, IL2RG, IRF4, ITGAL, ITM2C, JAK3, JCHAIN, KLHL6, KRT1, KRT19, KRT2, LAX1, LCE2B, LORICRIN, LY96, MAMDC2, MAP2, MEF2C, MMP12, MMP13, MMP7, MS4A1, MZB1, NCF4, NEFL, NEFM, NPR3, ODAM, P2RY8, PAQR5, PDZRN4, PECAM1, PIM2, PIP5K1B, PLAC8, PLAT, PLPP5, PNOC, POF1B, POU2AF1, PPBP, PROK2, PTGDS, PTP4A3, RAB30, RAC2, RASSF6, RGS1, RGS20, RGS4, RPTN, SACK1C, SAMSN1, SEL1L3, SELE, SELENOM, SELL, SFRP4, SH3GL3, SKAP2, SLAMF7, SLC15A2, SLC16A9, SLC19A2, SLC27A6, SLC2A3, SOCS3, SPAG17, SPAG4, SRGN, ST6GAL1, STAP1, TAGAP, TAGLN, TDO2, TENT5C, THEMIS2, TMEM176B, TNFRSF17, TNFRSF19, XBP1, XDH, YOD1, ZBP1, ZNF215

Column: Table4.xlsx-Shared_DEGs-gene
Genes (55): BHLHE41, BTG2, CD177, CD38, CD79A, CFI, CHST2, COBL, CTSH, CXCL13, DENND5B, DERL3, EAF2, EPB41L4B, EPCAM, FABP4, FCGR2B, FCGR3B, FCRL5, FCRLA, FKBP11, FOS, FPR1, GLCCI1, HERPUD1, HLA-DOB, ICAM2, IL1B, JAK3, KRT19, LAX1, LY96, MAMDC2, MEF2C, MMP13, MMP7, MZB1, NCF4, PECAM1, PIM2, PLPP5, PNOC, POF1B, POU2AF1, PROK2, PTP4A3, SEL1L3, SELE, SELL, SLC16A9, SPAG4, ST6GAL1, TAGLN, TNFRSF19, ZBP1
